Paper: PMC12453620
Gene lists read by software from the paper's tables and supplementary files (Rummagene). Names were converted to human gene symbols, whatever the organism studied; row order is not kept.

Column: v1.xml-Table_2-Entrez_gene_symbol
Genes (29): ADM ATG7 BAIAP2 C5 CCL25 CD80 CD8A CP CYB5R3 ENTPD6 FSTL3 HLA-DRB3 IGFBP1 INHBA INHBC KYNU LRRC32 MET NELL1 NPS NXPH1 PSAPL1 SERPINF1 SLITRK3 ST6GALNAC6 STAT5B SUMF1 TOM1L1 USP14

Column: v1.xml-Table_3-Entrez_gene_symbol
Genes (8): CD5L CP CYB5R3 FSTL3 LEFTY2 NELL1 PIM1 TOM1L1
